Source: Rummagene, which extracts columns of genes from supplementary tables. Genes are given as human symbols even where the study used another organism, and not in the table's order.

Genes (554): ABCA1 ABCC4 ABCF3 ABLIM3 ACACB ACAP2 ACIN1 ACKR1 ACTN1 ACTR3C ACYP2 ADAM30 ADAMTSL2 ADCY3 AIM2 ALDH1A2 ANAPC7 ANKEF1 ANKRD28 ANXA3 AP2M1 APBB1 APBB2 APCS APOA1 APOA4 APOA5 APOC3 APOLD1 ARFIP2 ARHGAP35 ARHGEF10 ARHGEF18 ARK2C ARK2N ARL15 ARL3 ARPC1A ARPC1B AS3MT ASB17 ASCC1 ASPSCR1 ASXL3 ATF7IP ATP2A2 ATP2C2 ATP5PD ATP6V1C1 ATP6V1D AUTS2 B3GNT8 BAALC BCAP29 BCAR3 BCAS1 BCKDHA BLOC1S3 BOLA1 BORCS7 BTNL3 BTNL8 BUD13 C14orf119 C14orf93 C20orf202 C9orf50 CACNA1D CADM3 CAPN15 CAPN2 CAPN8 CCDC138 CCDC159 CCDC167 CCDC57 CCDC60 CCDC85A CCN4 CD1A CD1D CDC37L1 CDH13 CDH24 CDKN1A CDKN1B CDR2L CEACAM20 CEBPE CELSR1 CENPX CFAP300 CGNL1 CHTOP CILP2 CIMIP4 CIMIP6 CIROP CLN8 CMAS CMTR1 CNTN1 COG5 COL26A1 COL4A1 COLGALT2 COQ5 COX6A1 CREBL2 CTR9 CTSO CTTN CYP17A1 CYP3A4 CYP3A43 CYP3A5 CYP3A7 CYP3A7-CYP3A51P DAB1 DAO DAPL1 DBH DCAF5 DCXR DIPK1A DLGAP2 DMAC2 DMRTB1 DNAJC2 DNAJC27 DNHD1 DOK7 DR1 DUS1L DUS4L DUS4L-BCAP29 DVL3 DYNLL1 EDAR EFR3B EIF2B5 EIF3D EIF3E EIF4G2 EIF5 ELAVL3 ELF3 EML6 EMX1 EPOR ERBB4 ERICH4 ERLN ESCO1 ETV3 ETV3L EXOC3L2 EXOSC5 FAM151B FAM163B FAM228A FAM228B FAM234A FASN FBF1 FBXL16 FCER1A FCRL4 FCRL5 FGF12 FKTN FNBP1L FOLH1 FOXN4 FOXRED2 FRAS1 FRMD4B FSD1L GARIN2 GATA3 GATAD2A GATC GGA3 GJE1 GLIS1 GLYATL2 GNAI1 GPC6 GPHN GPR19 GPR22 GPS1 GRB2 GREB1L GUCY1A1 GUCY1B1 H1-2 H1-4 H1-6 H2AC20 H2AC21 H2AC4 H2AC6 H2AC7 H2BC21 H2BC3 H2BC4 H2BC5 H2BC6 H2BC7 H3C2 H3C3 H3C4 H4C3 H4C4 H4C5 HAO2 HBA1 HBA2 HBM HBQ1 HBZ HDGFL1 HECW2 HFE HGFAC HLA-DQA1 HLA-DQB1 HMGCS2 HMGXB4 HPCAL1 HPX HS1BP3 HS6ST3 HTR3C HTR3D HTR3E HTR6 IFI16 IFT22 IGSF23 IKBKE IL9 ILF2 IMMP2L IMPG1 INTS10 ITPR1 ITPR2 ITSN2 JADE2 JAK2 JMJD8 KCTD17 KCTD2 KDM4B KDR KMT2E KPNA7 LAMA3 LIN28B LIPC LLGL2 LMCD1 LMOD1 LONRF1 LOXL4 LPL LRPAP1 LRRC38 LRRC45 LRRC61 LRRC8C LRRC8D LSAMP LUC7L M1AP MACROD2 MAN1A2 MAP3K4 MARK4 MCOLN1 MCRIP2 METRN METTL17 METTL26 MICOS10-NBL1 MIF4GD MPG MPST MRGPRE MRGPRG MRPL38 MRPL48 MRPL58 MRPS7 MSH4 MSI1 MSRB3 MTF2 MTMR11 MUC12 MUC17 MXI1 MYMK MYO15B MYO1H MYO6 NAALADL2 NAPEPLD NBL1 NCKAP5 NDRG1 NDRG2 NDUFA13 NFIB NHLRC4 NKPD1 NMBR NOC3L NOS1AP NOTCH2 NPAS1 NPR1 NPRL3 NSUN7 NTMT1 NTNG2 NUP85 ODAD3 OR10J1 OR10J4 OR10J5 OR11H12 OR2T10 OR2T11 OR2T27 OR2T29 OR2T34 OR2T35 OR4K1 OR4K15 OR4K2 OR4K5 OR6K2 OR6K3 OSBPL5 OTOGL OTUD7B PAFAH1B2 PALS1 PBX4 PDE1C PDE3A PDGFRA PDPN PEX11G PFDN4 PHGDH PIGQ PIK3C2B PLCE1 PLEKHA6 PLPP6 PLPPR2 PLSCR1 PLSCR2 PMPCB PNPLA3 PNPLA5 PNPLA6 POLR3K POPDC1 POPDC3 PPP1R15B PRKCE PRKCSH PRR35 PSD3 PSMB11 PSMB5 PSMF1 PTPN1 PTPRS PYDC5 PYHIN1 R3HCC1L R3HDM1 RAB11FIP3 RAB11FIP5 RAB31 RAB3D RAB40C RAB6A RAB7A RAC3 RAE1 RASGEF1B RASSF5 RBM38 RCOR1 RECQL5 REG4 RELN RFNG RGL1 RGL3 RGS12 RHBDF1 RHBDL1 RHOT2 RIN2 RIPOR2 RIPOR3 RNASE2 RNASE3 RNF8 RNPEP RPN1 S100A1 S100A13 S100A14 S100A16 S100A2 SAE1 SAMM50 SARDH SAXO5 SBDS SCN1A SCN9A SDK2 SEC14L1 SEMA4F SERPINE1 SETX SF3B4 SFXN2 SFXN5 SH3TC2 SHANK2 SIDT2 SIK3 SIPA1L3 SLA SLC16A5 SLC25A19 SLC25A48 SLC26A4 SLC39A2 SLC5A9 SLC7A8 SLC9A9 SMIM5 SMNDC1 SMPD1 SNAPIN SNRNP25 SNTG1 SPAG16 SPAG17 SPATA6 SPATA6L SPO11 SPOCK1 SPOCK2 SPTA1 SPTLC2 SRGAP2 SRPK2 SRSF3 SRSF9 ST18 ST8SIA1 ST8SIA5 STK17B STK38 STUB1 SUMF1 SV2A SVOP SWSAP1 SYT14 TAFA5 TBC1D12 TBC1D30 TCF12 TENT5C TG TIMM10B TIMM17A TMCO4 TMEM160 TMEM205 TMEM248 TMEM74B TMPRSS6 TNFRSF1B TNFRSF8 TNIK TPPP2 TRABD2B TRAPPC6A TRAPPC9 TRIAP1 TRIM3 TRIM47 TRIM56 TRIM65 TSC22D2 TSPYL6 TSSK6 TST TXN2 TYW1 UBE2B UNC13D UNC5C UNK USP24 USP6NL VAV2 VPS13D VPS45 VTA1 WARS2 WBP1L WBP2 WDR24 WDR90 WFIKKN1 XIRP2 XRCC4 XTBD1 XXYLT1 YAP1 YJEFN3 ZBED5 ZC3H4 ZFP62 ZFYVE16 ZNF25 ZNF28 ZNF30 ZNF33A ZNF358 ZNF600 ZNF697 ZNF746 ZNF777 ZPR1 ZRANB3 ZSCAN25 ZWINT
Column: media-2.xlsx-S5_ADM_associations_mapped_to_G-gene_name

Paper: PMC12838303
